Paper: PMC13506694
Gene lists read by software from the paper's tables and supplementary files (Rummagene). Names were converted to human gene symbols, whatever the organism studied; row order is not kept.

Column: v1.xml-TABLE_1-Targets
Genes (11): AKT1 ALK DAPK1 EGFR IGF1R MET MMP1 MMP9 PIK3R1 PIM1 PTK2
